Source: Rummagene, which extracts columns of genes from supplementary tables. Genes are given as human symbols even where the study used another organism, and not in the table's order.

Genes (188): AKT2, ALDH5A1, APOE, ARHGAP10, ARHGAP19, ARVCF, ATM, ATP11C, ATP2B2, ATP2B4, AURKA, AXIN1, BCL2, BRAF, BRCA2, BRPF1, CAMK2A, CAMK2G, CCDC6, CCDC88C, CCNA2, CCNT2, CD44, CDKN1B, CENPE, CLOCK, COL15A1, COL7A1, CREBBP, DAAM1, DCBLD2, DCTN1, DDAH1, DLGAP5, DMTF1, DUSP5, DUSP6, E2F1, E2F2, E2F3, ELAVL3, EPDR1, ETNK2, EZH2, FASN, FDFT1, FGFR1, FOSB, FOXC1, FSCN1, FZD7, GINS3, GIT1, GNB4, GPD2, GSK3B, HDAC2, HDAC4, HMGCR, HMGCS1, HMGCS2, HOXC13, HS2ST1, HSD17B12, IGF1R, IGFBP5, INSIG1, JUNB, KCNAB2, KDM1B, KDM5A, KIT, KLF4, LAMA4, LAMC3, LBH, LIG3, LRRFIP1, MAN1A2, MAP2K1, MAP3K13, MAP3K4, MARS2, MBD2, MEST, MTPN, MYC, MYCBP2, MYCN, MYLK4, NAA15, NANOG, NCBP1, NFAM1, NFIX, NID2, NKD2, NPTN, NRAS, NRCAM, NRP1, NTN1, NUAK1, PCBP2, PCDH9, PDE4D, PDGFD, PDK4, PER1, PHF14, PITX1, PKD1, PKLR, PLCB1, POLQ, POLR3D, POMT2, POU5F1, PPP2R2A, PPP3R1, PRKCI, PROS1, PRP4K, PXDN, RAN, RANBP2, RAP2A, RASSF5, RBL1, SCIN, SEMA3D, SEMA3F, SEMA4D, SIRT1, SLC16A10, SLC17A8, SLC6A4, SLC7A1, SLC7A11, SLC7A5, SMAD2, SMAD4, SMCHD1, SOX2, SP3, SPAG5, SPRED1, SPTBN2, SQLE, SSR1, SSTR5, STAC, STAT3, STXBP4, SUSD5, TBC1D9B, TBX18, TCF7L2, TDG, TDRD1, TFAM, TFAP2A, TFDP1, TGFBR2, THBS1, TIAL1, TKT, TMEM97, TMSB4X, TNFSF10, TNPO1, TP53RK, TRIM28, TRIM33, TSC22D1, TUBB, TXNIP, UBA52, UBE3A, UGT1A1, UGT1A6, VPS72, WASL, YWHAE, ZEB1, ZNF138, ZNF212, ZRANB2
Column: 41598_2019_41978_MOESM2_ESM.xlsx-miRNA-targets-mRNA_targets
Caption: Dataset 1

Genes (16): CREBBP, E2F1, E2F2, E2F3, FOSB, HDAC4, JUNB, MYC, POU5F1, RBL1, SMAD2, SMAD4, SP3, STAT3, TFAP2A, ZEB1
Column: 41598_2019_41978_MOESM4_ESM.xlsx-miRNA_FFL-TF; 41598_2019_41978_MOESM4_ESM.xlsx-Reg_Network_miRNA-FFL_FBL-TF
Caption: Dataset 3

Genes (58): AKT2, ALDH5A1, ARHGAP19, AXIN1, BRPF1, CAMK2A, CAMK2G, CCDC6, CCDC88C, CCNA2, CCNT2, CD44, CDKN1B, DCBLD2, DMTF1, DUSP6, FASN, FDFT1, FGFR1, FSCN1, GIT1, GPD2, GSK3B, IGF1R, KCNAB2, LIG3, LRRFIP1, MAP2K1, MARS2, MEST, MYCBP2, MYCN, NAA15, NCBP1, NKD2, NPTN, NRAS, NRP1, NUAK1, PDE4D, PDK4, PPP3R1, RANBP2, SEMA3F, SIRT1, SLC6A4, SLC7A5, TFAM, TGFBR2, TIAL1, TMEM97, TNPO1, TRIM33, TUBB, UBA52, WASL, YWHAE, ZNF212
Column: 41598_2019_41978_MOESM4_ESM.xlsx-miRNA_FFL-Gene; 41598_2019_41978_MOESM4_ESM.xlsx-Reg_Network_miRNA-FFL_FBL-Gene
Caption: Dataset 3

Genes (6): E2F1, FOSB, JUNB, MYC, POU5F1, TFAP2A
Column: 41598_2019_41978_MOESM4_ESM.xlsx-TF_FFL-TF
Caption: Dataset 3

Genes (49): ATM, BRAF, BRPF1, CAMK2A, CCDC6, CCDC88C, CCNA2, CCNT2, CD44, CDKN1B, COL7A1, CREBBP, DDAH1, E2F1, E2F2, ELAVL3, FOSB, GSK3B, HDAC4, JUNB, KCNAB2, KDM5A, KIT, LIG3, MAP2K1, MYC, MYCBP2, NAA15, NCBP1, NPTN, NRAS, NRP1, NUAK1, PDE4D, PDK4, PRP4K, RAN, SLC7A5, SMAD2, SP3, SPRED1, TFAM, TGFBR2, TKT, TMSB4X, TNPO1, TRIM33, UBA52, WASL
Column: 41598_2019_41978_MOESM4_ESM.xlsx-TF_FFL-Gene
Caption: Dataset 3

Genes (12): BRPF1, CAMK2A, CCDC6, CCNA2, CDKN1B, MYCBP2, NAA15, NCBP1, NRP1, PDE4D, TNPO1, WASL
Column: 41598_2019_41978_MOESM4_ESM.xlsx-Composite_FFL-Gene
Caption: Dataset 3

Paper: PMC6447552
